Paper: PMC13530998
Gene lists read by software from the paper's tables and supplementary files (Rummagene). Names were converted to human gene symbols, whatever the organism studied; row order is not kept.

Column: ccr-25-3991_supplementary_table_1_suppst_1.xlsx-Supplementary_Table_S1A-Supplementary_Table_1A_Antibody_panels_used_for_PBMC_profiling_by_flow_cytometry_and_mass_cytometry_Lineage
Genes (8): CD19, CD14, CD4, CD8A, IL3RA, NCAM1, FCGR3B, THBD
